Source: Rummagene, which extracts columns of genes from supplementary tables. Genes are given as human symbols even where the study used another organism, and not in the table's order.

Genes (123): MET, FANCA, PRKN, RICTOR, FANCG, ERBB2, NQO1, ERCC5, NF2, TSC1, EGFR, FLT4, RET, MLH1, PALLD, PIK3R1, CDKN2A, FH, QKI, KIT, RPTOR, ARID1A, GATA2, EZH2, KRAS, AXL, DUSP2, RUNX1T1, ERBB4, PTEN, RAC1, KDR, NFE2L2, APC, NSD1, RAD51C, POLD1, PGR, GATA6, SDHB, PIK3C3, ATM, TSC2, FLT3, PDGFRB, POLE, ATRX, TP53, SMAD2, HNF1A, MSH2, KITLG, PTK2, BRCA2, SOX2, CHD4, BRD4, TET2, PDK1, PBRM1, GRM3, SETD2, POT1, SDHA, AMER1, EPHA3, KMT2B, TTF1, CEBPB, MAP2K4, NTRK1, RECQL4, IGF1R, BLM, PPP2R1A, FLT1, PARP2, KMT2C, SMARCB1, AKT2, SMARCA4, GATA4, GATA1, STK11, CDK12, GNAS, FGFR1, MLH3, ERCC4, ATR, IL7R, CCNE1, INPP4B, POLH, PTPN11, FGFR3, AR, SRC, TUBB2B, PIK3CA, PALB2, PRF1, MYC, ERCC2, PKD2, BTK, CREBBP, CHEK2, BCORL1, CYLD, RRM1, RB1, WRN, FANCC, CDH1, NOTCH1, ALK, FAT1, DNMT3A, SF3B1, DENND1A, ARAF, MTOR
Column: TCA-9-1093-s006.xlsx-Sheet1-Unnamed_1
Caption: The genetic alterations detected via NGS are listed in Table **S4**  Table S4. List of genetic alterations detected in this study  Click here for additional data file

Paper: PMC6119621
